Paper: PMC12095028
Gene lists read by software from the paper's tables and supplementary files (Rummagene). Names were converted to human gene symbols, whatever the organism studied; row order is not kept.

Column: Table1.xlsx-Supplemental_Table1-Published_list_of_CHD-related_genes
Genes (1774): EEF1AKMT1, RPL5, PLN, USP44, TNFRSF21, COMP, ALX3, SLC25A13, IQGAP1, ILK, PRDM1, PARVA, HSPG2, PHIP, RIPPLY3, HAND1, RNF4, BBS9, SETD5, ZNHIT6, PPP1R12B, ID4, JUNB, SHC2, STXBP3, PHC1, RPS6KB2, RUNX2, SYPL2, XPNPEP2, SPRY2, BEX3, TPM1, KMT2D, ACVR2B, THOC2, NDUFA2, E2F4, GSK3B, RPS19, RNF44, SESN1, CSNK1A1, SPTB, EBF3, DDR2, AKAP6, CSNK1D, DDX1, HSDL2, SNW1, QKI, SMAD4, LBR, PPP1R14C, MFAP5, STK4, PLOD1, SUPT16H, MNS1, VIT, MYH3, CALB2, EPB41L2, ID2, ORAI1, ATP2A2, VCL, RAB23, HPCAL1, CDH3, SCN5A, RRBP1, LIMS1, TTK, PLXNA1, ATP1A1, RACK1, CC2D2A, TFDP2, PDGFRA, LDB3, DPCD, CYBA, KCNA5, MAX, POLR1F, XRCC4, CCDC28B, TBXAS1, NOG, HBEGF, SNX18, S100Z, MLF1, VARS1, FOXN4, LAMA2, TLE4, PKIG, FAM162A, CCBE1, FANCC, AGMO, LIN37, NOL10, IFNG, RPGRIP1L, TSC2, USP15, TMEM67, APLNR, PELI1, YWHAE, SGK1, FXR1, NEDD4L, GJA5, CLINT1, HACD1, MYOM2, CTNNA3, MCM3AP, AKAP13, TFAP2B, PRKACB, PIKFYVE, ATP6V1F, CXCL12, ATIC, GRB14, MCCC2, PQBP1, MB, LMO7, FBXO7, SMAD2, FADS3, QDPR, IL10RB, B3GALT6, FAM32A, CD96, CCNG2, APH1A, EMC2, EIF2B2, CXCL16, RBM10, ACTA2, NUS1, CD5, CNBD2, WRN, BMP7, NCF1, SMPX, NOTCH3, RPL7L1, ZNF585A, HEY2, RPS7, FOXA2, RXRA, HNRNPLL, RFNG, NSD1, NRAS, GPR153, GJC1, OLFML2A, KLF6, PI4KA, NF1, SNF8, TCP1, KIFBP, RHAG, SENP2, ARMCX1, SNCA, TOP1, NEXN, NRK, CALD1, MAPK1, ANKRD1, GNG11, ROCK2, WNT5B, COL5A2, EXOC7, GPC3, COL23A1, MANF, RTF1, DTNBP1, CRKL, PLPP3, COL4A6, PXDC1, NREP, CCNQ, CASP5, ADD3, POLA1, PPP1R3C, MMP16, XIRP1, ABCD3, BMPR2, MED12, DLD, LPAR1, BTG1, RPL11, DVL3, RPS26, ARHGDIA, APEX1, CMC2, NPHP3, NOS3, TBXT, SLC6A9, SKP1, RDH10, HECTD1, GET1, MAPK3, ELOC, MED19, GSN, SULT1E1, ANKRD46, NOP2, SOX2, CEMIP2, TCTN2, FTO, CEP41, UCK1, PARD6G, UVRAG, WNT7B, DOCK1, CCDC39, CCDC40, AHSP, PRCP, CREBBP, KLF13, ATRNL1, WDR6, KDM5B, ENPP1, KRT26, TFDP1, HEATR1, INHBC, NKX2-6, SGCG, ZFP36L1, RAD51C, PKD1L1, ILRUN, SEC61A1, FOXM1, EIF3D, UBE2E1, KMT2A, PSKH1, ZDBF2, EMILIN3, SMAD1, CTTN, TRIM24, STX16, ZC3H7B, SNX3, MYO9B, PITX2, C5orf15, NIPSNAP3A, ECPAS, XPO1, EFR3A, G6PC3, NTRK3, GATA4, PFKM, NFATC3, PSMA6, GATA6, RNF113A, CAPZB, MYL2, PPP1R3E, SLN, NUMBL, NCF2, SMAD3, SSR1, IGF2R, BAZ1B, IL3RA, COL9A1, SNX17, ACO1, ZBTB14, RAB10, EIF2S3, BIRC5, CSNK1A1L, SLC4A7, BMPR1B, SMURF2, SORBS2, CRHBP, EHMT1, CDC73, BICDL1, LRP2, TCF4, NRP1, ZC3H15, SPTAN1, CPLANE1, FOXO3, HDAC6, UBIAD1, HYDIN, SF3B5, SERF1B, ISL1, NME2, RNF20, ANKHD1, PAFAH1B1, KDM6A, CWF19L2, SNRNP48, COPZ2, EVC, ARHGAP31, BMP8B, ZNF766, SEMA3E, GGA3, TACC1, CKMT2, NDST1, TGFBR2, FIG4, MED10, AKT3, BBS7, THBS4, RAE1, MYOM1, FLNB, VPS13B, CHRNA1, ITGB1BP2, EED, IFT88, NR2F2, DTNA, PTCH2, URI1, PDPN, IFT70A, SNRNP200, DYNC2H1, RCL1, ERG28, PDCD10, CSRP1, DND1, KARS1, GPC6, SUFU, CDX1, NDUFA13, RP2, AFP, TMSB15A, ODAD2, SALL4, PANX3, CRIPTO, STAG2, PTEN, ROBO1, RPA1, NDUFS5, HCCS, PEX13, DYRK1B, LEMD3, PROX1, MGMT, TNFSF8, NCOR2, MRPS10, NKAP, COL21A1, ADAM17, DAW1, ZFPM2, ESRRG, FGF19, SETD7, ESCO2, POPDC1, ZIC2, ACTA1, RTTN, PPM1A, OLFM1, TPRKB, LUZP1, SPRR4, GNL3, IGF2, COX5A, RBL2, COMMD10, HES4, LMOD3, MBOAT2, MELK, HTRA3, USP34, CXADR, C12orf57, WNT16, SGCD, NME7, DDX27, USP10, OS9, BAHCC1, DMKN, BMPR1A, PHGDH, BLTP1, NUP188, PRPF31, JARID2, DPPA4, DTX2, TCTN3, CA3, HAS2, GDF7, SLCO2A1, POLR1C, ACVR1, ZBED4, COX6C, LTV1, CTR9, ABI3BP, INHBE, TAF2, LIFR, NMD3, HSPB2, LTBP1, TNNT2, GLCCI1, HEATR5B, ZFPM1, ID1, ATP1B2, TJP2, ZBTB10, HDAC2, DSC2, PTK2, LEFTY1, ZNF208, CUL1, NPNT, INAVA, EP300, ITGA8, SMAD5, NEK1, AXIN1, DHX38, TGIF1, ALAS2, GRIP2, PLK4, LRRC10, BCAS2, MRTFB, TMPRSS4, CTBP1, LAMC1, VANGL1, WNT10A, SRF, CCDC25, RECQL4, RBX1, DNAI2, NUP54, CCT4, WDR5, GHITM, PRKACG, CCN1, ADAM10, SPRED1, PIGA, ADGRL4, ASXL2, KRT25, DNAI1, PHLDA3, HEATR5A, CWC27, DHX30, COL5A1, HDDC2, TOP2A, BTRC, BUB1B, NFYC, SNX10, EPAS1, KRT73, MMRN1, DNAAF4, HBG1, TPD52, MINK1, PUS7, CACNA1C, KRI1, MGAT1, SP3, DNAH2, ADAMTS10, CUX1, TSEN15, HADHA, OCRL, PIGN, MCPH1, LOX, ELF5, JUN, PYGB, CPSF4, KCNJ1, PKD2, CDC14B, CHRM2, SOX11, DEGS1, DIAPH3, CLDN7, CCDC88A, WNT9A, CAV2, HUWE1, DNAL1, ASNS, NXT2, NDRG4, RERE, FYCO1, PLAGL1, GTF2I, TOP2B, KANK1, RGL1, SLCO3A1, ALX1, ZNF281, AKAP12, INHBA, CLTC, TGFB2, EIF3E, TTC21B, KAT6A, DVL1, PSMB1, UST, LEFTY2, MAP2K7, KIAA0232, MED14, HACD2, PDS5A, ARL6IP1, FHL1, HHAT, RARB, SRRT, NUCB1, SCN1A, LARGE1, ANGPT1, GAS1, ARHGEF7, ZMAT2, DMRT2, B3GLCT, NPHP4, BCL6, CAMK2A, HAPLN1, KCTD1, BIN1, OGT, CHCHD3, NAA15, STAB1, CNOT6L, NAA10, CDH5, RPS3A, GART, COXFA4, YLPM1, COBL, TRIM55, KCNH6, OMD, DUSP16, SUPT5H, COPG2, SRSF10, GSPT2, NDUFB3, NCKAP1, MAML2, CLASP1, RPL14, HHEX, PPP4R1, RBPJ, SRA1, ABRA, EDNRB, RBM8A, RPSA, JAG1, FIGN, CTBP2, SNRPD1, EDNRA, RFX2, MAPKAP1, SMS, HDAC4, TMEM237, ZMPSTE24, DDX46, S1PR1, DTX4, NXN, LPL, WDR18, MYBPC3, JPH2, ADAM19, NOP58, SPAG7, ARX, FGF8, NPPB, LAMB2, MYEF2, DNAJB4, OBSCN, ZNF610, VLDLR, CAV3, MEF2C, CEP290, AIP, NACA, HABP4, RDH14, MEA1, ZFYVE16, KLHL21, PRKX, HCN2, NAA38, AKAP8, PSMC1, TXLNB, PCSK5, CNNM4, POSTN, RFX3, MRPS12, SALL1, NOTO, GDF3, MTBP, PLEKHM3, SLC4A1, THBS3, KDM5A, MIB1, CD36, E2F6, CNOT1, ADRB2, SNX6, GTPBP1, PEX1, SCHIP1, HES1, BBS5, ASCC3, KPNA1, CSNK1G1, THOC7, NEK8, CD34, EGLN1, SVIL, FUZ, TMED10, WNT2, KMT5B, MPHOSPH6, SCN2A, LHFPL6, MAML3, PARP1, VEGFC, TBC1D32, MFNG, NDE1, DHCR24, PCMTD2, ZEB2, CFC1, WNT11, PPM1K, WNT7A, AKAP1, CCT7, OPA1, ATP2B1, ACD, NUDT4, TRIM37, TCF21, TBX20, FLNC, UBE2E2, PAPOLA, TSN, SMAD7, VANGL2, AK7, CDH2, MEIS1, TNNC1, NUF2, PPP1R3B, BICC1, RBM24, SMTNL2, WNT5A, WDR35, AMMECR1L, DPY19L1, DDX51, IFT80, SP1, KHDRBS3, POLR2M, GBX2, ELN, RNF14, WNT8A, PPIC, SCN1B, CCNB2, SOCS1, ANKRD23, SDAD1, ROCK1, RYR1, HDAC1, CIBAR1, DAAM1, IFT54, SRP19, MIOS, MYH7B, DYSF, GTPBP4, BRAF, PHYHD1, CCT2, HUNK, TIPE1, GLI1, KIF2A, NOTCH2, ECE1, FST, SKI, BCL9L, BMP4, MEST, ADAMTS7, COLEC12, RIN2, HOXD13, LLPH, RUVBL1, SLC29A3, YBEY, ACVR1C, CPSF1, ACVR2A, GLT8D2, KIF7, THBS2, TSC1, MIA, SERINC4, ROR2, RSPH1, PAK1, TCAP, TWIST2, PRKCSH, IFT140, FN1, LRP1, CLUL1, ASNSD1, CENPL, REL, ASXL1, RSPH6A, HES5, IRF2BP2, APLN, PPP2CA, NCSTN, CD46, LRRC15, EYA1, BCL2L11, DTX1, CCR7, TGFBR3, TMEM38B, RAVER1, KRT1, PRRX1, SMYD3, BMP5, ITM2C, MYF6, LRPPRC, CHD7, PANX1, PHEX, COMMD6, RSPO3, MAP2K1, CNGA1, MKKS, DAPK3, SCN4B, SBNO1, MBD4, PDLIM7, PIK3R2, TTLL3, SMC3, CCNE2, ADAMTSL2, POPDC2, LZTR1, FAM111A, SLC2A10, EZH1, AGGF1, PCDHGA2, ACTL6A, ZNF534, IFT57, GMPPA, WNT3A, MED13L, SUGT1, MGP, HINFP, MYBBP1A, FOXJ1, KAT2B, BACH2, VHL, SULF1, IPO4, KCNE1, PDS5B, SRCAP, ABCC6, DNAAF5, PDK3, TAB1, UBE3B, PDLIM5, ARHGEF11, SMARCE1, KAT6B, EIF3H, GJA9, LZTFL1, WNT10B, MKRN2, PRDM16, TSPAN12, PCDH18, MEOX2, DCAF7, RARS1, TCF12, HDHD2, RPS6KB1, B3GAT3, ATE1, GLRX3, FOXI3, SDC2, MARK2, MYH11, ODAD1, RSU1, SF1, B4GALT4, TSC22D3, PIK3R4, SPINK5, CDK13, TMPO, TXNL1, RPS6KA3, GLI3, HEY1, GPCPD1, HIRA, AP2B1, PKP4, TPX2, DCTN5, LMNA, DPT, DZIP1, S1PR2, RCAN2, GASK1B, HOXB5, TP63, METTL21C, UTRN, WWC2, IFT27, GJA1, PTGER4, PTGS2, EMCN, PSMD12, PAX2, SERTAD4, VAMP3, GLI2, MESP1, ZFYVE9, MTMR2, DAND5, KIF3A, FOXP1, DLL3, NKX2-5, EAPP, POLR1D, SF3B4, NOLC1, APOBEC2, BMP6, HMOX2, FBN1, IGFBP5, ATPSCKMT, RSPH9, ICE1, ZCCHC24, RHOA, AHRR, FOXL2, PTK7, HES7, TBX3, PRKAR1A, CRELD1, TECRL, FGF10, PTCH1, IFT74, S100A4, ABCC9, WDR46, HCN3, GDF1, UBE2B, KLF7, FGFRL1, ACTN2, ZCCHC3, DNAAF19, DHH, EFHD2, ADAMTS6, SOX4, MYH7, SYNPO2L, ODAM, TBX6, ZIC5, PPP2R1B, ACKR3, PSENEN, MSX2, SUPT3H, CSRP3, TBX2, FGD1, PCOLCE, POGK, NTF3, RUFY2, NPPA, NFIX, RSRC1, SNAI1, METTL16, CPD, PRDM5, ATP4B, YWHAG, MFAP2, TRAPPC2, IFT38, GDF5, WNT9B, ARL6, JUP, HOXA3, PTCRA, KCNJ11, LRP5, PPP2CB, TMEM126A, EPHB4, HTT, CAB39, SNRK, LAMB1, SMOC1, TSR2, DNAAF3, SMARCAL1, BBS12, EIF2S2, DYRK1A, AKIRIN2, UGDH, FOXF1, NR1D2, CDKN2B, NFATC1, OTUD1, MKS1, DTX3, COL1A2, SIX6, UNC45B, NPC2, MYL3, DSCAML1, DKC1, ZIC3, GRK3, UCHL5, CFAP52, LEO1, NHP2, CASQ2, INHBB, SKIC3, NBEA, LDAF1, DAPP1, OFD1, SMAD9, CEP57, LIN28A, NDUFB2, POLR3F, TDP2, SIRT1, CGA, ABCE1, ADNP2, KLHL41, FKBP1B, PAWR, LRRC39, STAMBP, PATZ1, NFE2L1, ZNF326, NKX3-2, TIMM21, APBB2, CCT5, CDC37, MLIP, JAZF1, NOTCH1, N4BP1, FMC1, RMI2, SUPT6H, GJA8, BBS1, PAX3, PRKACA, CA5A, SERPINB5, BBS4, CCL21, CHD4, PANX2, ARID1A, JMJD6, GPC4, CST6, MYLK3, PCNT, GALNT11, DNAAF1, SPARCL1, FMO5, HCN1, CRX, PKP2, LPIN1, IRX1, HSPA9, PCSK6, RBCK1, FOXC1, SEC24B, PDSS1, CLTA, DCN, TAB2, CAMK2B, ALDH1A2, PAPOLG, SGMS1, IFT20, PFDN2, NOP56, UGGT1, FANCE, KIF3B, GBE1, RHOJ, AP1B1, COL3A1, MKI67, IGFBP7, SMURF1, WNT3, DYNC2I1, DLG1, COX7B, COL18A1, MAML1, PENK, NMRK2, TGFB3, KRTDAP, CHSY1, SOS1, DSG2, TLN1, NOTCH4, FBLN5, KIFAP3, LFNG, FOXC2, ELMO2, SMO, SLC25A3, DOLK, HEG1, FKBP1A, HCN4, LMNB1, TLL1, RPS4Y2, KLHL31, PTPN11, MANEA, CFC1B, ZCCHC7, DIS3L2, WNT6, MOSPD1, SETDB2, SAFB2, SMARCB1, DVL2, BIRC2, FRG1, HOXA1, FZD2, DHCR7, POGZ, WNT8B, CRIP2, YPEL2, STX8, ANGPT2, WNT2B, EOGT, TMEM131, COL2A1, RAPGEF5, LGR6, ITGAV, PTPRF, NME8, KAT2A, KIF3C, SURF6, CAMK2G, TTC8, HOXC13, CRB2, ATP4A, NKX2-2, ADAMTS14, CCM2, METAP2, KANSL1, TCOF1, BNIP1, AGRN, RAI2, TMBIM4, FAM76B, CDH1, HMX3, NID2, RPGRIP1, MYL7, SELENOH, RFC3, CIMAP3, AMHR2, HSPA5, UBR1, ARRDC3, SELENON, FOXH1, FRAS1, THBS1, ADAMTS5, BMP2, ADRB1, IFT43, SS18, DLC1, RRP1, CRLS1, ARHGAP18, CPSF3, PRMT1, HNRNPH2, CSNK1G2, CNPY1, CSNK1G3, TPM4, EIF4A1, AKR1E2, IFT122, EXOSC8, EPC2, ACO2, AKAP9, PDCD7, BOD1, PI16, LIMS2, KRIT1, ARK2N, ARSB, MIXL1, ANKS6, PLCG1, MRPS24, COLGALT1, IHH, GSPT1, MANBA, STRA6, ZNF638, RAD21, CFL1, TTN, GANAB, CER1, FUT8, WDPCP, HSD11B1, CXCR4, IDUA, IGF1R, WDR33, SHOX2, BAG3, SNIP1, PRKAG2, RNF32, PRKAB2, LONP2, CLUH, CBFB, HAND2, TFAP2A, DSP, FLRT2, YWHAH, UBR5, TMEM131L, FBN2, GATA5, MYO5A, ACTC1, IRX5, CSNK1E, LTBP4, WNT4, FAM91A1, TNFAIP8, LGALS7, MMP15, GNB5, GPATCH8, ANK2, TTC27, DOCK6, IFT25, CHRD, NIPBL, CACNA1D, GDF6, EPB41L5, NPRL3, EAF1, HOPX, NUCLEOLIN, ID3, NAT8, C1orf105, ATG5, VAMP5, EIF3G, LOXL2, DST, DES, DGCR2, TBC1D4, TBX1, SEMA3C, SMARCD3, TOR1AIP2, PIGT, GLE1, CRISPLD2, SEMA3D, LCOR, CHRNG, ARL13B, GCOM1, HCFC1, ACAN, JAG2, AIF1, LIG1, PKD1, CUL3, ANXA1, WDR26, FBLN2, DNAH11, TAX1BP1, SLC8A1, B9D1, SMYD1, FKTN, BECN1, DNAAF11, ZNF143, KCNQ1, ACP6, FLNA, SURF1, CACNA2D2, SFRP1, SHOC2, MYOM3, DNAH5, ARFGAP2, ANKRD11, ANLN, CLEC4F, RAI1, RAB11A, NCBP2, NUB1, SH3PXD2B, MYRF, DISC1, SETBP1, POC1B, GHRL, TUBB2B, PLXND1, NODAL, TLE1, PPP2R1A, MID1, SUSD6, RAB28, TOMM40L, FIBP, RBPJL, IFT172, FANCD2, CSTA, RPS17, GFPT1, FABP4, FANCA, HHIP, CHST3, TWIST1, TAL1, SHH, CDKN1C, LAMB4, ATRX, DICER1, TM2D1, FTSJ3, MPPE1, ANK3, SLC17A6, IK, COL1A1, RIT1, MGRN1, HNF1B, TFPI, GAP43, CAND1, INTS8, DPM1, PTPN21, DNM2, KRT74, MYL4, CFAP53, FSTL1, WDR89, SLC25A37, NKX2-1, FGF4, BCOR, BMP8A, FEZ2, NSDHL, TSPAN3, TTC13, EFTUD2, TGFB1, TCF7L2, EAF2, CDCA7, DHFR, TTLL6, PNN, CBX1, GPR161, MYOZ2, S100A3, MYC, TRIP11, RBFOX3, TGFB1I1, MYB, EMD, TMEM64, NKD1, PRKAR2A, ATP5PF, NEB, FGFR2, SLIT2, SMARCA4, RAF1, ACTN1, NKD2, HRAS, CAP2, ANXA5, RUNX1T1, AHI1, HYLS1, KIF13A, SHROOM3, VEGFA, BCL9, HPGD, NOC3L, CHD1L, WNT1, TNNI3, DIP2B, KIF15, HSPB7, L3MBTL3, FBLN1, DIPK2B, CENPF, DLL1, RANGRF, SMAD6, INVS, FERMT2, FOLR2, KCNH1, WAC, VPS33B, ELMO1, GYG1, PDZRN3, ZIC4, DSC1, SRP14, MGA, MESP2, CD320, CNPY4, ACTB, FSAF1, HSPB3, RBL1, PRKD1, PEG10, SASS6, WASHC5, PPP3CA, SKIC2, ZNHIT3, SOX17, GNB4, KRABD3, CYBB, OLIG2, UROD, GJA3, MYCN, HMGCR, ZNF480, PRP4K, EXOC6, SRI, STIL, MAP2K2, TFF3, PPP1R12A, MYH9, SPNS2, PSAT1, RUVBL2, TRAF6, TMEM50B, BBS10, NKX3-1, KRAS, EIF3M, RSPH4A, SFPQ, BYSL, SERPINH1, IRF2BPL, DPF3, CAD, CAMK2D, PACS1, NUMB, KLF4, KMT2E, ADGRG6, DLL4, MEF2A, PIK3CA, KCTD15, KCNN3, DTX3L, ARMC1, IGFBP4, FBXW11, GPRIN3, TRIM32, ODAD3, RPS24, RPL35A, CDYL, ATP1A2, CCDC91, FGFR1, SUDS3, NEK2, PRPF3, CIB2, TTC7A, ZNF528, CIRSR, E2F5, GADL1, PALS1, TSHZ1, ZNF469, TGFBR1, PDE2A, ATP7A, TBC1D1, ADAMTS15, SOX9, BCL11A, MNDA, TNF, AHNAK, CAV1, VPS8, RAD52, TBX5, KCNJ2, MUS81, PKIA, WDR19, RAPGEF2, MAPK8IP3, CCNL1, ETFDH, SNX2, FIBIN, ACSL4, MBNL2, MYH6, PRKCI, CNTRL, MYH10, DOCK11, APC, PTGES3, PSEN1, OSR1, EVC2, CAPN7, CHRAC1, EDN1, POLL, NANP, STK36, CITED2, DNAAF2, IER2, PBX3, GPRC6A, NFATC4, SLC27A6, ITGB1, MMP21, FLT1, CHRND, VASH2, SVBP, MEGF8, NISCH, FGFR3, DRC1, LRRK2, DNPH1, NEBL, DDX11, DPYSL2, ILF3, PLEKHA7, AMER1, SLC25A1, NOP10, SOX7, IRX4, DSG1, HBE1, CCNG1, MED20, RYR2, DDR1, CCT3, CIROZ, PHETA2, NDUFS4, SPSB4, SNAP91, EPB41, ARNT2, C1orf54, LAMA4, BBS2, CCND1, RPS10, FOXL1, MAT2B, CHRM3, IGBP1, CYP51A1, AMH, PLCE1, NUP62, SANBR, PSEN2, SRPX, IPPK, SMC4, CBL, TRIM41, FES, MSX1, PLK1, PRICKLE1, ADNP, CBR1, PLAC9, FREM2

Column: Table1.xlsx-Supplemental_Table2-LOF_gene
Genes (45): VEGFA, INTS8, CNTRL, DLD, DES, ZNHIT3, TTC7A, HADHA, GSN, VPS33B, SETDB2, DNAAF2, MPPE1, OBSCN, CCDC40, DNAH11, BBS7, RYR1, DOCK6, WDPCP, GDF1, SYNPO2L, TTC27, MLF1, SPINK5, NPHP3, PDE2A, IFT54, BBS10, NEB, DYNC2H1, CWC27, PYGB, TOR1AIP2, IFT122, PIGT, ZCCHC7, NUB1, TBX1, CCDC25, GPRC6A, MMRN1, USP44, FAM91A1, UNC45B
